Gene lists read by software from the paper's tables and supplementary files (Rummagene). Names were converted to human gene symbols, whatever the organism studied; row order is not kept.

Genes (8): CCL2, CXCL8, ICAM1, IL10, IL1B, IL6, RELA, VEGFA
Column: fphar-14-1188086.pdf-10-Protein; fphar-14-1188086.pdf-11-Protein; fphar-14-1188086.nxml--Protein
Caption: only three drug molecules (quercetin, luteolin and kaempferol) acted on the aforementioned eight proteins. **Table 5**  Fourteen kinds of molecular docking resultsRELAIL8ICAM1CCL2VEGFAIL1BIL6IL10

Paper: PMC10232756
